Source: Rummagene, which extracts columns of genes from supplementary tables. Genes are given as human symbols even where the study used another organism, and not in the table's order.

Genes (617): A2ML1, AAK1, ABL1, ABL2, ACAD10, ACLY, ACOX1, ACP3, ACTN4, ACTR2, ACVR1, ACVR1B, ACVR2B, ADK, AFF1, AFF2, AFF3, AHNAK, AKAP8L, ALB, ALDH1B1, ALDOA, ANP32B, ANXA1, ANXA11, ANXA2, ANXA4, APEH, ARG1, ARHGEF2, ARK2N, ATP2A2, ATP5F1A, ATP5F1B, ATP5F1C, ATRX, AURKA, AURKB, AZGP1, AZI2, BCL11B, BKGD, BLK, BLMH, BMP2K, BMPR1A, BMPR2, BRAF, BRSK1, BRSK2, BUB1, C2CD5, CAB39, CABLES2, CAD, CALCOCO2, CALML3, CALML5, CAMK2D, CAMK2G, CAMKK2, CAND1, CAP1, CAPN1, CAPZA1, CAPZB, CASP14, CAT, CCAR2, CCDC106, CCNA2, CCNB1, CCNE1, CCNE2, CCNH, CCNK, CCNQ, CCNT1, CCNT2, CCT2, CCT3, CCT4, CCT7, CCT8, CD207, CD4, CDC42BPA, CDC5L, CDK1, CDK10, CDK12, CDK13, CDK16, CDK17, CDK18, CDK2, CDK5, CDK6, CDK7, CDK9, CDKL5, CDSN, CFL1, CHEK1, CHEK2, CHI3L2, CHUK, CILK1, CIT, CLK1, CLK2, CLK3, CLK4, COPB1, COQ8A, CSK, CSNK1A1, CSNK1D, CSNK1E, CSNK2A1, CSNK2A2, CSNK2B, CST6, CSTA, CTSA, CTSB, CTSD, CTSH, CTSV, CWC22, DBI, DCAF7, DCAF8, DCK, DCTPP1, DDB1, DDOST, DDR1, DDX24, DDX3X, DDX41, DEK, DHX9, DMKN, DNAJA1, DNAJA2, DNAJA3, DNM2, DPM1, DSC1, DSC3, DSG1, DSP, DYNC1H1, DYRK1A, DYRK1B, DYRK2, ECH1, ECM1, EEF2, EFTUD2, EIF2AK1, EIF2AK3, EIF2AK4, EIF3J, EIF4A1, EIF4A3, EML5, ENO1, EPHA3, EPHB2, EPHB6, EPPK1, ERAP1, ERAP2, ERGIC1, ERN1, ESYT2, FABP5, FADS2, FAM110C, FAM117B, FECH, FER, FGFR1, FGR, FIBP, FIG4, FLG, FLG2, FN3KRP, FYN, GAK, GAPDH, GBA1, GCDH, GDI2, GGCT, GGH, GLCCI1, GLRX, GLUL, GNA11, GNAQ, GRAMD1A, GRK2, GRK3, GSDMA, GSK3A, GSK3B, GSKIP, GSN, GSTP1, GTF2I, H4C1, HADHA, HADHB, HAL, HASPIN, HDAC10, HDAC6, HIPK1, HIPK2, HIPK3, HNRNPA2B1, HNRNPD, HNRNPF, HNRNPH1, HNRNPK, HNRNPM, HNRNPU, HNRNPUL2, HSD17B4, HSP90AB1, HSPA5, HSPA8, HSPA9, HSPB1, HSPD1, HYOU1, IDE, IDH1, IGF1R, IGF2R, IKBKB, IKBKE, IL36G, IL37, ILK, INSR, IPMK, IPO11, IRAK1, IRAK4, ISG15, ISOC1, ISOC2, ITK, IVL, JAK1, JAK3, JUP, KLK10, KLK7, KMT2A, KPLCE, KPNB1, KPRP, KRT1, KRT10, KRT13, KRT14, KRT16, KRT17, KRT2, KRT23, KRT5, KRT77, KRT78, KRT80, KRT9, LAMP2, LATS1, LATS2, LCK, LCN2, LCP1, LDHA, LDHB, LEO1, LGALS3, LGALS7, LIMK1, LIMK2, LMNA, LORICRIN, LY6D, MAP2K1, MAP2K2, MAP2K3, MAP2K4, MAP2K5, MAP2K6, MAP3K1, MAP3K11, MAP3K2, MAP3K20, MAP3K21, MAP3K3, MAP3K4, MAP3K5, MAP3K7, MAP3K9, MAP4K1, MAP4K2, MAP4K3, MAP4K4, MAP4K5, MAPK1, MAPK11, MAPK14, MAPK3, MAPK6, MAPK7, MAPK8, MAPK9, MAPKAPK3, MAPKAPK5, MARK1, MARK2, MARK3, MARK4, MAST3, MAST4, MASTL, MCM7, MDH1, MDH2, ME1, MELK, MERTK, MIF, MINK1, MKNK2, MNAT1, MOB2, MRPS21, MTREX, MYH14, MYH9, MYO1G, NAP1L1, NEK1, NEK2, NEK3, NEK7, NEK9, NEU2, NLK, NME4, NMRAL1, NOLC1, NOP56, NPEPPS, NPM1, NQO1, NQO2, NT5C3A, NUCLEOLIN, NUDT14, NUDT5, NUP205, NUTF2, OSGEP, OXSR1, P4HB, PAF1, PAK4, PARP16, PARVG, PCBP1, PCBP2, PCGF3, PCGF5, PDE7A, PDIK1L, PDXK, PEBP1, PFKL, PFKP, PFN1, PGAM5, PGK1, PHB1, PHB2, PHGDH, PHKG2, PI3, PIKFYVE, PIM1, PIP, PIP4K2A, PIP4K2B, PIP4K2C, PKM, PKMYT1, PKN1, PKN2, PKN3, PKP1, PLBD1, PLEC, PLK1, PLK4, PNN, PNP, POF1B, PPIA, PPL, PPP4C, PPP4R2, PPP4R3A, PPP4R3B, PPP6C, PPT1, PRDX1, PRDX2, PRDX6, PRKAA1, PRKAB1, PRKAB2, PRKACA, PRKAG1, PRKAG2, PRKAR1A, PRKCA, PRKCB, PRKCD, PRKCH, PRKCQ, PRKD2, PRKD3, PRKDC, PRKX, PRPF19, PRPF6, PRPF8, PSAPL1, PSMA1, PSMA4, PSMA5, PSMA6, PSMC1, PSMC3, PSMC5, PSMD3, PTK2, PTK2B, PTPRC, RAB1A, RAB7A, RAN, RASSF2, RCC2, RCN2, RFC1, RFC3, RFC5, RING1, RIOK1, RIOK2, RIPK3, RNASE7, RNF2, RNF213, RNH1, RO60, ROCK1, RPLP2, RPN1, RPN2, RPS13, RPS14, RPS16, RPS3, RPS6KA1, RPS6KA2, RPS6KA3, RPS6KA4, RPS6KA5, RPS6KB1, RSU1, RUVBL1, RUVBL2, S100A11, S100A14, S100A7, S100A8, S100A9, SACK1D, SACK1G, SACK1H, SAP18, SAP30BP, SART3, SBSN, SEC61A1, SERPINA12, SERPINA3, SERPINB12, SERPINB3, SERPINB4, SERPINB5, SFN, SGK3, SIK2, SIK3, SLC25A10, SLC25A11, SLC25A3, SLC25A5, SLC4A4, SLK, SNRK, SNRPD3, SOAT1, SOD1, SPG11, SPRR1B, SPRR5, SRC, SRSF1, SSR4, SSRP1, STK10, STK11, STK16, STK17A, STK17B, STK3, STK33, STK35, STK38, STK38L, STK39, STK4, STOML2, STRADA, SUPT16H, SYK, TAF1A, TAF1B, TAF1C, TALDO1, TAOK1, TAOK2, TAOK3, TBK1, TBKBP1, TCP1, TEC, TECR, TESK1, TFRC, TGFBR1, TGFBR2, TGM1, TGM3, TGM5, TIMM50, TLE5, TM9SF3, TMEM33, TNIK, TNK2, TOLLIP, TP53RK, TPI1, TPRKB, TRA2B, TRIP13, TROAP, TTC14, TTK, TUBB, TUBB4A, TUFM, TXK, TXN, TYK2, TYMP, U2AF1, U2AF2, UBTF, UHMK1, ULK1, ULK3, VAC14, VAT1, VCP, VDAC1, VDAC2, VIM, VPS4A, WDR44, WEE1, WFDC12, XPO1, XPOT, YBX3, YES1, YWHAE, YWHAG, YWHAH, YWHAQ, YWHAZ, ZAP70
Column: PMIC-26--s003.xlsx-Dasatinib_SPD300-gene_name; PMIC-26--s001.xlsx-Dasatinib_SPD300-gene_name

Paper: PMC13816495 (part 3 of 3)
